Paper: PMC9844411
Gene lists read by software from the paper's tables and supplementary files (Rummagene). Names were converted to human gene symbols, whatever the organism studied; row order is not kept.

Column: clinpract-13-00012.nxml--Gene
Caption: The literature mining revealed the 17 candidate genes (**Table 2**)  AMP genes, which are used in gene expression profilingENSG00000124107ENSG00000115009ENSG00000115415ENSG00000124256ENSG00000028137ENSG00000136560ENSG00000136244ENSG00000245848ENSG00000187554ENSG00000012223ENSG00000090382ENSG00000167419ENSG00000164047ENSG00000164825ENSG00000149021ENSG00000126549ENSG00000263639ENSG00000198183ENSG00000124102
Genes (15): ZBP1, TNFRSF1B, PI3, LYZ, TLR5, LPO, BPIFA1, CEBPA, TANK, STATH, SLPI, MSMB, LTF, CCL20, IL6

Column: clinpract-13-00012.nxml--Ensemble_ID
Genes (19): CAMP, IL6, SCGB1A1, BPIFA1, LTF, MSMB, ZBP1, STAT1, LPO, CEBPA, LYZ, TNFRSF1B, DEFB1, PI3, SLPI, CCL20, TANK, TLR5, STATH
